Source: Rummagene, which extracts columns of genes from supplementary tables. Genes are given as human symbols even where the study used another organism, and not in the table's order.

Genes (30): ACTN4, ALDOA, ATG3, ATG7, BAX, BCL2A1, BCLAF1, CCND3, DHFR, GSTK1, IKBKB, LAMP1, LAMP2, LDHA, LDHB, MGST1, MSH2, MTHFD1, NDRG1, NFKB1, PDCD4, PGAM1, PRDX1, PRDX2, PRDX6, PRPS1, REL, RELA, STAT1, TPM4
Column: ijms-22-10516.nxml--Gene_Name
Caption: stress response, DNA repair, cell cycle checkpoints, glycolysis, cytoskeleton organization, NF-κB signaling and autophagy (**Table 2**)  Protein expression dysregulation involved in U-937 cell death induced by incomptine A (IA) and identified by iTRAQ. Fold change (FC) values are shown for all identified key proteins for each treatmentBAXPDCD4NDRG1BCL2A1BCLAF1DHFRMTHFD1PRPS1MGST1GSTK1PRDX1PRDX2PRDX6IKBKBNFKB1RELARELSTAT1CCND3MSH2ATG7ATG3LAMP1LAMP2LDHALDHBALDOAPGAM1ACTN4TPM4

Paper: PMC8508949
